Paper: PMC11364504 (part 1 of 3)
Gene lists read by software from the paper's tables and supplementary files (Rummagene). Names were converted to human gene symbols, whatever the organism studied; row order is not kept.

Column: 41388_2024_3115_MOESM2_ESM.pdf-1-ADAM10
Genes (30): ADAM11 ADAM19 ADAM22 ADAM9 ADAMTS6 ADAT3 ADCY3 ADD3 ADGRF3 ADGRG6 ADGRL2 ADORA1 ADORA2A ADSS2 AFAP1 AFF4 AFP AFTPH AGGF1 AGL AGPS AGTPBP1 AHCTF1 AHI1 AIMP2 AJM1 AK6 AK9 AKAP11 PTGDR

Column: 41388_2024_3115_MOESM2_ESM.pdf-2-AKAP6
Genes (32): AKAP7 AKAP9 AKR1D1 AKR1E2 AKT1 AKT1S1 AKT2 ALDOC ALG1 ALG10 ALG11 ALKBH8 ALMS1 ALPK2 AMD1 AMMECR1 ANAPC4 ANGEL2 ANGPT2 ANGPTL3 ANGPTL4 ANKIB1 ANKMY2 ANKRD13C ANKRD17 ANKRD18A ANKRD23 ANKRD26 ANKRD28 ANKRD36 ANKRD36B ANKRD49

Column: 41388_2024_3115_MOESM2_ESM.pdf-3-ANKRD50
Genes (31): ANKRD52 ANKRD55 ANLN ANP32E AP1AR AP1M2 AP1S2 AP3B1 AP4E1 APAF1 APBA3 APC APC2 API5 APOA1 APOA4 APOC3 APOOL APPL1 AQP4 AQP6 ARFGEF1 ARFIP1 ARGLU1 ARHGAP10 ARHGAP11A ARHGAP12 ARHGAP18 ARHGAP29 ARHGAP5 ARHGEF12

Column: 41388_2024_3115_MOESM2_ESM.pdf-4-ARHGEF26
Genes (31): ARHGEF38 ARL13B ARL14EP ARL15 ARL4A ARL5A ARL5B ARL6 ARMC1 ARMC5 ARMC6 ARMCX3 ARMCX5 ARRDC3 ARSK ARV1 AS3MT ASB4 ASCC3 ASDURF ASF1A ASF1B ASH1L ASNSD1 ASPM ATAD1 ATAD2 ATAD2B ATAD3A ATAD3B DCPH1

Column: 41388_2024_3115_MOESM2_ESM.pdf-5-ATAD5
Genes (31): ATE1 ATF1 ATF2 ATG12 ATG2B ATG5 ATL2 ATM ATP10D ATP11B ATP11C ATP13A3 ATP2A3 ATP2B1 ATP5F1D ATP6V0B ATP6V1C1 ATP7A ATP8A1 ATP8A2 ATR AZI2 B3GLCT B4GALNT3 B4GALT2 BAAT BACH1 BAD BAG2 BAK1 BARD1

Column: 41388_2024_3115_MOESM2_ESM.pdf-6-BAZ1A
Genes (32): BAZ1B BBIP1 BBS10 BBS7 BBX BCAP29 BCAS2 BCAT1 BCCIP BCL2 BCLAF1 BDP1 BHLHA15 BIRC2 BIRC3 BIRC6 BIVM BIVM-ERCC5 BLM BLOC1S5 BLOC1S6 BMI1 BMPR1A BMPR2 BMS1 BNIP2 BNIP3 BNIP3L BOC BORA BPGM BRCA1

Column: 41388_2024_3115_MOESM2_ESM.pdf-7-BRCA2
Genes (28): BRCC3 BRICD5 BRIP1 BRIX1 BRMS1 BROX BRWD3 BST1 BTAF1 BTBD1 BUB1 BUB1B BZW1 C12orf60 C16orf89 C18orf54 C19orf25 C19orf47 C1D C1GALT1 FAM174C FERRY3 FIRRM HDIP1 IFTAP MICOS13 PRMT2IP RLIG1

Column: 41388_2024_3115_MOESM2_ESM.pdf-8-C1orf122
Genes (31): ADISSP C1QTNF6 C1orf159 C1orf52 C21orf91 C2CD4A C2CD5 C2orf69 C3orf38 C4orf46 C5 C6 C8orf58 C8orf82 CACFD1 CACNB4 CACYBP CALD1 CAMSAP2 CAND1 CAPN15 CAPN7 CAPZA1 CAPZA2 CHLSN CIMIP7 DEMA1 NICOL1 PIERCE1 RBIS SPMIP6

Column: 41388_2024_3115_MOESM2_ESM.pdf-9-CARD6
Genes (29): CARD8 CARNMT1 CASD1 CASK CASP3 CASP7 CASP8AP2 CAVIN2 CBARP CBR4 CBX2 CBX3 CBX6 CCAR1 CCDC126 CCDC138 CCDC14 CCDC150 CCDC152 CCDC167 CCDC18 CCDC191 CCDC30 CCDC34 CCDC47 CCDC59 CCDC66 CFAP210 GOLM2

Column: 41388_2024_3115_MOESM2_ESM.pdf-10-CCDC68
Genes (32): CCDC7 CCDC77 CCDC82 CCDC85B CCDC88A CCHCR1 CCNA2 CCNC CCNE2 CCNH CCNO CCNT1 CCNT2 CCP110 CCT6A CD248 CD2AP CD300C CD320 CD36 CD8A CD8B CDC27 CDC37L1 CDC40 CDC42BPA CDC5L CDC7 CDCA2 CDCA3 CDCA7 CDH16

Column: 41388_2024_3115_MOESM2_ESM.pdf-11-CDH2
Genes (32): CDIP1 CDK1 CDK14 CDK17 CDK3 CDK6 CDK8 CDKN2AIP CDKN3 CDX2 CEBPA CEBPZ CENPC CENPE CENPF CENPI CENPK CENPL CENPM CENPO CENPQ CENPU CEP120 CEP128 CEP135 CEP152 CEP162 CEP170 CEP170B CEP192 CEP290 CPAP

Column: 41388_2024_3115_MOESM2_ESM.pdf-12-CEP350
Genes (32): CEP55 CEP57 CEP57L1 CEP70 CEP76 CEP78 CEP83 CEP85L CEP97 CERS6 CETN3 CFAP410 CFAP44 CFAP97 CGRRF1 CHAC2 CHCHD5 CHD1 CHD9 CHEK1 CHM CHMP1A CHMP2B CHMP5 CHMP6 CHORDC1 CHRNA5 CHST10 CHST9 CHSY3 CHUK CIAO3

Column: 41388_2024_3115_MOESM2_ESM.pdf-13-CIB2
Genes (31): BMI1 CERT1 CIP2A CIRSR CKAP2 CKAP2L CKAP5 CLASP2 CLCN3 CLGN CLINT1 CLK4 CLOCK CLPP CLPX CLSPN CLTC CLUH CMPK1 CMSS1 CMTR2 CNOT6L CNPY3-GNMT CNTLN COBLL1 COG3 COG6 COL2A1 COMMD4 COMMD5 IFT38

Column: 41388_2024_3115_MOESM2_ESM.pdf-14-COMMD8
Genes (31): COPB1 COPB2 COPS2 COPS4 COPS5 COPZ2 COQ2 CPD CPLANE1 CPNE3 CPO CPSF2 CPTP CPZ CRBN CREB1 CREBZF CREM CRK CRNKL1 CRYBB2 CRYBG3 CRYZL1 CSDE1 CSE1L CSGALNACT2 CSNK1G3 CSPP1 CSRNP1 CSTF3 CTAGE15

Column: 41388_2024_3115_MOESM2_ESM.pdf-15-CTDSP1
Genes (30): CTDSPL2 CTNNAL1 CTR9 CTRC CUL1 CUL2 CUL3 CUL4B CUL5 CWC22 CWC27 CX3CL1 CXADR CYB561 CYB5R4 CYC1 CYGB CYP8B1 CYSRT1 DAB2 DAPK3 DBF4 DBF4B DCAF13 DCAF17 DCDC1 DCDC2 DCLRE1A DCLRE1C DCP2

Column: 41388_2024_3115_MOESM2_ESM.pdf-16-DCUN1D1
Genes (32): DCUN1D4 DDI2 DDIAS DDN DDX1 DDX10 DDX18 DDX21 DDX3X DDX3Y DDX46 DDX49 DDX50 DDX52 DEF8 DEK DENND2D DENND4A DENND4C DENND5B DENR DEPDC1 DEPDC1B DEPDC4 DGCR6L DGKI DHFR DHFR2 DHX15 DHX29 DHX34 RIGI

Column: 41388_2024_3115_MOESM2_ESM.pdf-18-DNTTIP2
Genes (31): DOC2B DOCK4 DOCK7 DOP1A DPH1 DPH2 DPH3 DPM1 DPP4 DPP8 DPY19L3 DPY19L4 DPYSL4 DSCC1 DSE DSN1 DTL DTWD1 DTX4 DUSP19 DUSP9 DYNC1I2 DYNC1LI1 DYNC2LI1 DYNLT3 DYRK3 DZIP1 DZIP1L DZIP3 E2F1 E2F7

Column: 41388_2024_3115_MOESM2_ESM.pdf-19-E2F8
Genes (31): BLOC1S5 EAF2 EBAG9 ECHDC1 ECSIT ECT2 EDA2R EDEM3 EDRF1 EED EEF1AKMT4 EEF1E1 EFCAB11 EFCAB7 EFHD2 EFL1 EFNA4 EFNB1 EGFR EGLN2 EIF1AX EIF1AY EIF2AK2 EIF3A EIF3E EIF3J EIF4E EIF5 EIF6 ELF2 ELK3

Column: 41388_2024_3115_MOESM2_ESM.pdf-20-ELMOD2
Genes (31): ELOF1 EMC2 EMC6 EML4 EML5 EML6 ENAH ENDOG ENHO ENTPD7 EPB41L2 EPB41L5 EPN3 EPO EPOR EPRS1 EPS15 ERAP2 ERBIN ERCC4 ERCC5 ERCC6 ERCC6L EREG ERGIC2 ERI1 ERI2 ESCO1 ESCO2 ESF1 ETAA1

Column: 41388_2024_3115_MOESM2_ESM.pdf-21-EVI5
Genes (32): ABITRAM DIPK1A EVL EXO1 EXOC1 EXOC5 EXOC6 EXOSC4 EXOSC9 EXTL2 EZH2 FAAP100 FADS2 FAIM FAM107B FAM110A FAM133B FAM135A FAM13A FAM13B FAM161A FAM199X FAM217B FAM229B FAM43B FAM47E GASK1B HYCC1 MIMS1 PABIR3 TASOR TASOR2

Column: 41388_2024_3115_MOESM2_ESM.pdf-22-FAM72B
Genes (32): CIBAR1 FAM76B FAM78A FAM91A1 FAN1 FANCB FANCG FANCI FANCL FANCM FARSA FASTKD1 FASTKD2 FASTKD3 FBN1 FBXL3 FBXO11 FBXO30 FBXO5 FBXW5 FBXW7 FBXW9 FCGBP FDXR FEM1B FER FERMT2 FGD6 IQANK1 RUMY4 TSLIG3A TSLIG3B

Column: 41388_2024_3115_MOESM2_ESM.pdf-23-FGFR1OP
Genes (32): FIGN FIGNL1 FITM1 FKBP14 FKBP3 FKTN FMR1 FNBP1L FNDC10 FNDC3A FNTB FOXN2 FPGT-TNNI3K FRA10AC1 FRG1 FRK FRMD8 FRYL FUNDC1 FXR1 FYTTD1 FZD1 FZD6 FZD9 FZR1 G2E3 G3BP2 GADD45GIP1 GALNT1 GALNT16 GAMT POFUT3

Column: 41388_2024_3115_MOESM2_ESM.pdf-24-GAN
Genes (30): GAS2L1 GAS2L3 GAS6 GATC GATD1 GCC2 GCHFR GCLC GCNT2 GCSH GDAP1 GDPD1 GDPD3 GEMIN2 GEMIN4 GEN1 GFER GIN1 GINS2 GK5 GLCCI1 GLCE GLIS1 GLMN GLTPD2 GLYCTK GMCL1 GMFB GMNN GMPPB

Column: 41388_2024_3115_MOESM2_ESM.pdf-25-GNA13
Genes (32): GNAI3 GNAT2 GNB1L GNG10 GNL2 GNL3 GNMT GNPDA2 GNPTAB GOLGA5 GOLGA6L9 GOLGA8A GOLGA8B GOLIM4 GOPC GORAB GP1BB GPALPP1 GPAM GPATCH11 GPATCH2 GPATCH2L GPATCH4 GPBP1 GPC6 GPCPD1 GPHA2 GPN3 GPR137 GPSM2 GPX4 GPX8

Column: 41388_2024_3115_MOESM2_ESM.pdf-26-GRK3
Genes (30): GRPEL2 GRWD1 GSKIP GSTA1 GSTA2 GSTCD GSTM2 GTF2A1 GTF2F2 GTF2H3 GTF3C3 GTPBP10 GTPBP4 GTPBP6 GXYLT1 GYS1 H2AX HACE1 HASPIN HAT1 HAUS1 HAUS3 HAUS6 HBA2 HBQ1 HBS1L HDAC2 HEATR1 HEATR5A HECTD1

Column: 41388_2024_3115_MOESM2_ESM.pdf-27-HECTD2
Genes (26): H2BC12 HELLS HELZ HEPACAM HERC1 HERC4 HIBCH HIC1 HIF1A HINT3 HIPK2 HIPK3 HIVEP2 HJURP HMGB1 HMGB2 HMGN3 HMMR HNRNPA2B1 HNRNPA3 HNRNPDL HNRNPH2 HNRNPR HNRNPU HOOK1 HOOK3

Column: 41388_2024_3115_MOESM2_ESM.pdf-28-HOXA10
Genes (31): CILK1 HPF1 HPX HS2ST1 HS3ST4 HSDL2 HSF2BP HSP90AA1 HSP90B1 HSPA13 HSPA14 HSPA4 HSPA4L HSPA8 HSPBP1 HSPD1 HSPE1 HSPH1 HTATSF1 HYLS1 IBTK ICAM3 ICE1 ICE2 ICOSLG IDH3A IER3IP1 IFIT5 IFT20 IFT22 IFT57

Column: 41388_2024_3115_MOESM2_ESM.pdf-29-IFT74
Genes (31): DRC9 HACL2 IFT81 IFT88 IKBIP IL12RB2 IL17RC IL1RAP IL6ST IMPA1 IMPACT ING2 INPP5F INPP5K INSIG2 INTS13 INTS2 INTS6 INTS8 INTU IP6K1 IPMK IPO11 IPO7 IQGAP2 IRAK1BP1 IREB2 ISM1 ISX ITGA2 ITGAV

Column: 41388_2024_3115_MOESM2_ESM.pdf-30-ITGB3BP
Genes (32): BLTP1 ELAPOR2 ITPR2 ITPRID2 ITSN2 IWS1 JMJD1C JMJD4 JOSD2 JRK KAT6B KATNA1 KATNAL1 KATNBL1 KBTBD6 KBTBD8 KCNG3 KCTD3 KCTD9 KDM3A KDM5A KIAA0232 KIAA0513 KIAA0753 KIAA1143 KIAA1586 KIDINS220 MATCAP1 MATCAP2 POGLUT3 RESF1 SANBR

Column: 41388_2024_3115_MOESM2_ESM.pdf-31-KIF11
Genes (31): KIF14 KIF15 KIF16B KIF18A KIF20B KIF21A KIF22 KIF23 KIF2A KIF4A KIF5B KIFC3 KIN KISS1R KITLG KIZ KLF12 KLHL15 KLHL20 KLHL8 KLHL9 KMT2E KNL1 KNTC1 KPNA3 KPNB1 KRAS KRCC1 KRIT1 KRR1 KTN1

Column: 41388_2024_3115_MOESM2_ESM.pdf-32-L2HGDH
Genes (26): LACTB2 LAMB1 LAMTOR1 LAMTOR3 LAMTOR4 LANCL1 LARP4 LARP7 LBR LCA5 LEO1 LEPROT LGALS2 LGI1 LGR4 LHFPL5 LHX1 LIFR LIME1 LIMK1 LIMS1 LIN28B LIN54 LIN7A LIN7C LIN9

Column: 41388_2024_3115_MOESM2_ESM.pdf-36-LOC112267885
Genes (20): LPAR6 LPGAT1 LRBA LRFN4 LRFN5 LRIF1 LRP3 LRP6 LRPPRC LRRC14 LRRC20 LRRC37A2 LRRC40 LRRC58 LSM10 LSM5 LTN1 LTV1 LUC7L3 LUZP1

Column: 41388_2024_3115_MOESM2_ESM.pdf-37-LY6E
Genes (32): LYAR LYRM2 LYRM7 LYSMD3 LZTFL1 MACF1 MAD2L1 MAF1 MAGI2 MAGI3 MAGOHB MALRD1 MALT1 MAML2 MAN1A1 MAN1A2 MAN2A1 MANEA MAP1A MAP2K4 MAP2K6 MAP3K11 MAP3K2 MAP3K20 MAP3K4 MAP3K8 MAP4K3 MAP4K4 MAP4K5 MAPK6 MAPK8IP1 MASTL

Column: 41388_2024_3115_MOESM2_ESM.pdf-38-MATR3
Genes (32): MAZ MBD3 MBD4 MBD5 MBIP MBNL1 MBNL2 MBNL3 MBTD1 MCFD2 MCM10 MCM8 MCPH1 MCRIP1 MCRIP2 MCRS1 MDN1 ME2 MED13 MED16 MED22 MED31 MED7 MELK MET METAP2 METRN METTL14 METTL15 METTL5 METTL8 SAXO6

Column: 41388_2024_3115_MOESM2_ESM.pdf-39-MFAP1
Genes (28): MFN1 MFSD2B MFSD8 MGA MGAT4A MIA3 MIB1 MICU2 MIER1 MIER3 MIGA1 MIGA2 MINDY2 MIOS MIPOL1 MIS12 MIS18A MIS18BP1 MITD1 MKI67 MKLN1 MLH3 MLLT10 MLLT3 MLST8 MMADHC MMS22L MNAT1

Column: 41388_2024_3115_MOESM2_ESM.pdf-40-MND1
Genes (30): MOB4 MON1A MON2 MORC3 MORC4 MORF4L2 MOSPD1 MPDU1 MPHOSPH10 MPHOSPH6 MPHOSPH8 MRE11 MREG MRPL1 MRPL17 MRPL19 MRPL23 MRPL28 MRPL3 MRPL35 MRPL42 MRPL50 MRPL54 MRPS12 MRPS18A MRPS31 MRPS34 MSANTD4 MSH2 PALS1

Column: 41388_2024_3115_MOESM2_ESM.pdf-41-MSH3
Genes (32): MSH6 MSRB1 MTBP MTERF1 MTERF2 MTERF3 MTF1 MTF2 MTFP1 MTIF2 MTIF3 MTM1 MTMR6 MTPAP MTR MTREX MTRF1 MTRF1L MTX1 MTX3 MVB12A MVD MVK MYBL1 MYBL2 MYBPH MYCBP2 MYH10 MYH15 MYNN MYO1B MYO5A

Column: 41388_2024_3115_MOESM2_ESM.pdf-42-MYO5C
Genes (32): ASPNAT MYO9A MYSM1 MZT1 N4BP2 N4BP2L2 NAA15 NAA16 NAA25 NAA30 NAA35 NAA38 NAA50 NAALAD2 NAB1 NACC1 NAE1 NAMPT NANP NAP1L5 NARS1 NAT8 NBEAL1 NBN NCAPG NCAPG2 NCAPH2 NCBP1 NCK1 NCKAP1 NCLN NUCLEOLIN

Column: 41388_2024_3115_MOESM2_ESM.pdf-43-NDC80
Genes (32): NDOR1 NDUFA11 NDUFA13 NDUFA5 NDUFAF8 NDUFB7 NDUFS7 NEDD1 NEDD4 NEIL3 NEK1 NEK2 NEK4 NEK7 NELFB NEMP1 NEU4 NFATC3 NFKBIE NFKBIZ NFXL1 NFYB NGLY1 NHLRC2 NIFK NIPBL NKAP NKAPD1 NKTR NKX2-5 NLGN4Y NLN

Column: 41388_2024_3115_MOESM2_ESM.pdf-45-NT5DC2
Genes (30): NTMT1 NUBP2 NUBPL NUCB2 NUCKS1 NUDCD1 NUDT1 NUDT16L1 NUDT21 NUDT4B NUF2 NUFIP2 NUP107 NUP155 NUP35 NUP50 NUP54 NUP58 NUP88 NUSAP1 NXT2 ODAM ODR4 OLFML1 OLFML3 OMA1 OPA1 ORAI1 ORC3 ORC4

Column: 41388_2024_3115_MOESM2_ESM.pdf-46-ORC5
Genes (30): OSBP2 OSBPL8 OSTM1 OTUD3 OTUD4 OVCA2 OXR1 P4HA1 PAFAH1B1 PAK1IP1 PALB2 PALM2AKAP2 PANK3 PAPOLA PAQR3 PAQR4 PARG PARN PARP2 PARPBP PAWR PAXBP1 PBDC1 PBK PBRM1 PBX3 PCDHGA1 PCED1B PCLAF PCM1

Column: 41388_2024_3115_MOESM2_ESM.pdf-47-PCNX4
Genes (32): PCYT2 PDCD10 PDCL PDE11A PDE3B PDE4D PDIK1L PDK1 PDS5A PDS5B PDXP PDZK1 PDZK1IP1 PEAK1 PEG10 PEG3 PELI1 PELI3 PET100 PEX10 PEX3 PFDN4 PFKFB4 PFN1 PGAP1 PGF PGLYRP2 PGM2 PGM2L1 PGM3 PHACTR2 PHAX

Column: 41388_2024_3115_MOESM2_ESM.pdf-48-PHETA1
Genes (32): KLHL23 NPIPA8 PHF14 PHF3 PHF6 PHKG2 PHLDB2 PHTF1 PHTF2 PI4K2B PIAS1 PIBF1 PIGA PIGK PIGQ PIH1D2 PIK3C2A PIK3C3 PIK3CA PIK3R3 PIK3R4 PIKFYVE PIMREG PITX1 PJA2 PKIB PKMYT1 PKN2 PLAG1 PLBD1 PLCB1 PLEKHA8

Column: 41388_2024_3115_MOESM2_ESM.pdf-49-PLEKHA8P1
Genes (31): PLEKHF2 PLEKHJ1 PLEKHO2 PLK1 PLK4 PLOD2 PLP1 PLPP7 PLS1 PLS3 PLXDC2 PM20D2 PMAIP1 PMP22 PMS1 PNLIPRP2 PNN PNPLA8 PNPT1 PNRC2 POC5 PODN POLA1 POLA2 POLD2 POLD3 POLE4 POLI POLQ POLR2B POLR2E

Column: 41388_2024_3115_MOESM2_ESM.pdf-50-POLR2M
Genes (32): POLR3B POLR3F POLR3G POMGNT2 POP1 POP7 POT1 POU4F1 PPAT PPIG PPIL3 PPIL4 PPIP5K2 PPM1K PPP1CB PPP1R12A PPP1R14B PPP1R16A PPP1R1C PPP1R3G PPP1R9A PPP2R2C PPP2R5D PPP4R2 PPP4R3A PPP4R3B PPP6R3 PPWD1 PRADC1 PRAF2 PRC1 SLC66A2

Column: 41388_2024_3115_MOESM2_ESM.pdf-51-PREB
Genes (31): PREPL PRIM1 PRIMPOL PRKAA1 PRKAB2 PRKCI PRKD3 PRLR PRMT3 PRMT9 PROM1 PRP4K PRPF18 PRPF38B PRPF39 PRPF40A PRR5 PRRG1 PRTG PSD3 PSIP1 PSKH1 PSMA3 PSMA4 PSMC2 PSMC6 PSMD1 PSMD12 PSME4 PSMG3 PTAR1

Column: 41388_2024_3115_MOESM2_ESM.pdf-52-PTBP2
Genes (32): PTBP3 PTCD2 PTER PTGR2 PTPA PTPN11 PTPRG PTRHD1 PUM2 PUM3 PURA PUS3 PUS7L PUSL1 PXYLP1 PYCR3 QKI QSER1 R3HCC1L RAB18 RAB23 RAB30 RAB33B RAB34 RAB3GAP2 RAB8B RABEP1 RABGGTB RAD18 RAD21 RAD50 RAD51AP1

Column: 41388_2024_3115_MOESM2_ESM.pdf-53-RAD51C
Genes (32): RAD54B RAI14 RALGAPA1 RALGPS2 RANBP2 RANBP6 RAP2A RAPGEF2 RAPGEF5 RAPGEF6 RARS1 RASA2 RASGEF1B RASGRF2 RASL10B RASSF7 RAVER2 RB1 RB1CC1 RBBP8 RBBP9 RBL1 RBM12B RBM14 RBM25 RBM26 RBM27 RBM34 RBM39 RBM7 RBMS1 RBMXL1

Column: 41388_2024_3115_MOESM2_ESM.pdf-54-RBPJ
Genes (32): RC3H1 RCE1 RCHY1 RCOR2 RDX RECQL RECQL4 RELB RELCH RELT REST REV1 REX1BD RFC1 RFC3 RFK RFX7 RGP1 RGPD5 RGPD6 RGPD8 RHOBTB1 RHOT1 RIBC1 RIC1 RICTOR RIDA RIF1 RILP RIMBP3 RIMKLA RINT1

Column: 41388_2024_3115_MOESM2_ESM.pdf-55-RIOK2
Genes (32): OBI1 RIPOR3 RIT1 RITA1 RLF RLIM RMDN2 RNASEH2A RNASEH2C RNASEK RND1 RNF13 RNF138 RNF167 RNF168 RNF169 RNF170 RNF19A RNF2 RNF20 RNF6 RNGTT RNMT ROCK1 ROCK2 RPAIN RPAP2 RPAP3 RPF2 RPGR RPGRIP1L RPL18A

Column: 41388_2024_3115_MOESM2_ESM.pdf-56-RPP21
Genes (30): RPS19BP1 RPS26 RPS6KA3 RPS6KB1 RPS6KB2 RPS6KC1 RPUSD1 RRAGD RRM1 RRM2B RRP15 RRP7A RSBN1L RSL24D1 RSPH14 RSRC1 RSRC2 RSRP1 RUFY2 RWDD1 RWDD4 RYBP S1PR5 SAC3D1 SACM1L SACS SAMD8 SASS6 SAXO1 SBF1

Column: 41388_2024_3115_MOESM2_ESM.pdf-57-SCAF11
Genes (30): SCAMP1 SCAMP5 SCAPER SCFD1 SCN11A SCO2 SCOC SCP2 SCRN1 SCYL2 SDAD1 SDF2L1 SDHAF1 SDHAF3 SEC62 SEC63 SECISBP2 SECISBP2L SEL1L SELENOI SELENOM SELENOP SEMA6B SENP1 SENP6 SEPSECS SERF2 SERINC1 SERPINB9 SERPINE3

Column: 41388_2024_3115_MOESM2_ESM.pdf-58-Unnamed_0
Genes (32): PHF11 SETX SF3B1 SF3B5 SGCB SGK1 SGK3 SGO1 SGO2 SGSM2 SGTA SGTB SHC3 SHCBP1 SHLD2 SHOC2 SHPK SHPRH SIRT1 SIT1 SIVA1 SIX4 SKA1 SKA2 SKA3 SKIL SLC10A7 SLC16A1 SLC16A6 SLC1A2 SLC22A11 SLC25A10

Column: 41388_2024_3115_MOESM2_ESM.pdf-59-SLC25A11
Genes (32): SLC25A18 SLC25A24 SLC25A36 SLC25A46 SLC26A2 SLC2A13 SLC2A2 SLC2A3 SLC2A4RG SLC2A6 SLC30A3 SLC30A9 SLC35A1 SLC35A3 SLC35B3 SLC38A1 SLC38A2 SLC38A4 SLC39A10 SLC39A3 SLC39A6 SLC39A8 SLC44A2 SLC44A5 SLC46A1 SLC4A1AP SLC4A7 SLC5A3 SLC6A13 SLC7A10 SLF1 SLF2

Column: 41388_2024_3115_MOESM2_ESM.pdf-60-SLK
Genes (31): ATP5F1E PTGDR SLMAP SLU7 SMAD5 SMARCA1 SMARCA5 SMARCAD1 SMC2 SMC3 SMC4 SMC5 SMC6 SMCHD1 SMG1 SMIM10L1 SMIM13 SMIM15 SMIM30 SMN1 SMN2 SMO SMPD2 SMTNL1 SMYD4 SNAPC1 SNRNP48 SNRPD2 SNTB1 SNW1 SNX10

Column: 41388_2024_3115_MOESM2_ESM.pdf-61-SNX13
Genes (32): MISFA SNX14 SNX2 SNX4 SOCS4 SOCS5 SOCS6 SORCS2 SP3 SP4 SPAAR SPAG16 SPAG9 SPART SPAST SPATA2L SPATA33 SPATA9 SPC24 SPC25 SPCS3 SPDL1 SPECC1L SPICE1 SPINDOC SPINK1 SPOPL SPRTN SPTLC1 SPTY2D1 SRBD1 SREK1

Column: 41388_2024_3115_MOESM2_ESM.pdf-62-SREK1IP1
Genes (32): SRFBP1 SRGAP2B SRM SRP19 SRP54 SRP72 SRP9 SRPK1 SRR SRSF1 SRSF10 SRSF11 SRSF7 SS18 SSB SSTR3 SSTR5 SSX2IP ST6GAL2 STAG1 STAG2 STAM2 STAU2 STEAP1 STIL STK17B STK26 STK4 STOML1 STRBP STRIP2 ZNRD2

Column: 41388_2024_3115_MOESM2_ESM.pdf-63-STRN
Genes (31): COX16 STT3B STX5 STXBP3 SUB1 SUCLA2 SUCO SUGT1 SUPT16H SUV39H2 SUZ12 SVIP SWAP70 SYCE1L SYDE1 SYNE1 SYNJ1 SYNM SYNPO SYP SYTL1 SYTL2 SYTL5 TACR2 TAF13 TAF1B TAF1D TAF2 TAF5 TAF9B TANK

Column: 41388_2024_3115_MOESM2_ESM.pdf-64-TAOK1
Genes (31): DYNLT2 FASTKD4 TARBP2 TARDBP TARS1 TARS3 TAS1R3 TASP1 TAX1BP1 TBC1D12 TBC1D13 TBC1D15 TBC1D19 TBC1D23 TBC1D31 TBC1D8B TBCEL TBK1 TBL1XR1 TBL1Y TBX4 TCEAL4 TCEAL9 TCERG1 TCF12 TCIM TDG TDP2 TDRD3 TDRD7 TEAD1

Column: 41388_2024_3115_MOESM2_ESM.pdf-65-TEDC1
Genes (31): TEDC2 TEFM TEN1 TENM3 TENM4 TENT4B TENT5A TENT5B TERF1 TET1 TET2 TEX15 TEX9 TFAM TFPI TFRC TGDS TGFB3 TGFBR1 TGFBR3 TGFBR3L TGS1 THAP1 THAP12 THAP5 THAP9 THBS1 THEM4 THEM6 THNSL1 THOC1

Column: 41388_2024_3115_MOESM2_ESM.pdf-68-TPP2
Genes (31): IFT54 RPP21 TPR TPRKB TRA2A TRA2B TRAF4 TRAM1 TRAPPC11 TRAPPC2L TRAPPC5 TRAPPC6B TRDMT1 TRIM24 TRIM37 TRIP12 TRIQK TRMT10A TRMT10C TRMT11 TRMT13 TRMT1L TRMT2A TRMT5 TRMT6 TRMT61A TRNAU1AP TRNT1 TRPC7 TRPM2 TRPM7

Column: 41388_2024_3115_MOESM2_ESM.pdf-69-TSNAX
Genes (29): IFT70A POLR1F SKIC3 TSPAN17 TSSC4 TTC1 TTC14 TTC16 TTC21B TTC23 TTC28 TTC3 TTC33 TTF1 TTK TTLL10 TTPA TUBA3D TUBA4B TUBB8B TUBD1 TUT7 TVP23B TWF1 TWSG1 TXLNG TXNDC16 TXNDC9 U2SURP

Column: 41388_2024_3115_MOESM2_ESM.pdf-70-UACA
Genes (29): BLTP3B UAP1 UBA3 UBA5 UBA52 UBA6 UBE2D1 UBE2V2 UBE3A UBLCP1 UBN2 UBR1 UBR2 UBR3 UBR5 UBXN11 UBXN2A UBXN2B UBXN7 UCHL5 UCP2 UFL1 UGGT2 UGP2 UGT1A4 UGT2A3 UGT2B10 UHMK1 UHRF2

Column: 41388_2024_3115_MOESM2_ESM.pdf-71-UMAD1
Genes (29): MRPS24 UNC13C UNC5B UNC5D UPF2 UPF3A UPF3B UQCC3 UQCRB URI1 UROD USO1 USP1 USP12 USP15 USP16 USP24 USP25 USP33 USP34 USP45 USP46 USP47 USP48 USP8 USP9X USP9Y USPL1 UTP14A

Column: 41388_2024_3115_MOESM2_ESM.pdf-72-UTP20
Genes (31): UTP23 UTP3 UTRN VASH2 VAX2 VBP1 VCAN VEZF1 VEZT VIRMA VMO1 VPS13A VPS13B VPS13C VPS26A VPS36 VPS41 VPS4B VPS50 VPS54 VRK1 VRK2 VTA1 WAC WAPL WASHC4 WBP1 WBP4 WDFY1 WDFY3 WDHD1

Column: 41388_2024_3115_MOESM2_ESM.pdf-73-WDPCP
Genes (32): DYNC2I2 WDR18 WDR19 WDR35 WDR36 WDR43 WDR44 WDR47 WDR48 WDR54 WDR72 WDR75 WDR76 WDR89 WNT8A WNT9B WRN WTIP WWC2 WWP1 XIAP XPNPEP2 XPO1 XPO4 XPOT XRCC2 XRCC3 XRCC4 XRCC5 XRN1 YAE1 YEATS4

Column: 41388_2024_3115_MOESM2_ESM.pdf-74-YES1
Genes (32): YJU2 YME1L1 YTHDC1 YTHDC2 YTHDF3 ZBED5 ZBED6 ZBTB1 ZBTB11 ZBTB2 ZBTB20 ZBTB24 ZBTB33 ZBTB34 ZBTB38 ZBTB41 ZBTB6 ZC3H11A ZC3H12C ZC3H13 ZC3H14 ZC3H15 ZCCHC10 ZCCHC9 ZCRB1 ZDHHC1 ZDHHC11 ZDHHC13 ZDHHC17 ZDHHC20 ZDHHC6 ZEB1

Column: 41388_2024_3115_MOESM2_ESM.pdf-75-ZFAS1
Genes (32): ZBTB35 ZFC3H1 ZFP1 ZFP69 ZFP69B ZFP90 ZFR ZFY ZFYVE16 ZFYVE9 ZGRF1 ZHX1-C8orf76 ZIM2 ZKSCAN5 ZMPSTE24 ZMYM2 ZMYM4 ZMYND11 ZNF100 ZNF106 ZNF117 ZNF12 ZNF121 ZNF138 ZNF14 ZNF143 ZNF146 ZNF148 ZNF17 ZNF184 ZNF189 ZNF195

Column: 41388_2024_3115_MOESM2_ESM.pdf-76-ZNF219
Genes (29): ZNF24 ZNF253 ZNF254 ZNF26 ZNF260 ZNF267 ZNF277 ZNF280C ZNF281 ZNF286A ZNF292 ZNF322 ZNF326 ZNF358 ZNF37A ZNF414 ZNF417 ZNF43 ZNF430 ZNF431 ZNF439 ZNF44 ZNF440 ZNF443 ZNF451 ZNF468 ZNF484 ZNF486 ZNF493

Column: 41388_2024_3115_MOESM2_ESM.pdf-77-ZNF507
Genes (32): ZNF511 ZNF514 ZNF518A ZNF519 ZNF551 ZNF555 ZNF557 ZNF562 ZNF576 ZNF587 ZNF593 ZNF600 ZNF614 ZNF620 ZNF621 ZNF626 ZNF638 ZNF644 ZNF664 ZNF668 ZNF669 ZNF670 ZNF675 ZNF678 ZNF682 ZNF69 ZNF70 ZNF700 ZNF708 ZNF714 ZNF724 ZNF761

Column: 41388_2024_3115_MOESM2_ESM.pdf-78-ZNF765
Genes (26): ZNF766 ZNF770 ZNF771 ZNF776 ZNF787 ZNF799 ZNF813 ZNF814 ZNF823 ZNF837 ZNF841 ZNF845 ZNF888 ZNF92 ZNHIT6 ZRANB2 ZRANB3 ZSCAN12 ZSCAN23 ZSCAN26 ZSCAN30 ZUP1 ZW10 ZWILCH ZYG11B ZZZ3

Column: 41388_2024_3115_MOESM2_ESM.pdf-80-ALDH3B1
Genes (31): ALDH6A1 ALG1L2 ALOX12 ALPK1 ALPL ANGPTL6 ANGPTL8 ANO9 ANXA13 ANXA2 ANXA3 AOC3 APOL1 APOL2 AQP3 ARAP2 ARAP3 AREG ARHGAP40 ARHGAP45 ARHGDIB ARL8A ARSD ARSI ASNS ASPHD1 ASS1 ATF3 ATOH8 ATP1A1 ATP1A3

Column: 41388_2024_3115_MOESM2_ESM.pdf-81-ATP1B4
Genes (28): ABTB3 ATP2B2 ATP4A ATP6AP2 ATP8B3 ATXN2 AXL AZGP1 B3GNT3 B4GALNT4 B4GALT1 B4GALT6 BATF BEAN1 BGN BHLHE40 BICDL1 BIK BIN1 BIRC7 BPIFB2 BSPRY BUD23 C1RL C2 C22orf23 C3 C4A

Column: 41388_2024_3115_MOESM2_ESM.pdf-82-C4B
Genes (31): C4B_2 C5AR1 C8A CADM1 CALCOCO1 CALY CAMK2N2 CAPN2 CARMIL1 CATSPERG CCDC120 CCDC17 CCDC187 CCDC28A CCL20 CCNB1IP1 CCNJL CD101 CD14 CD163L1 CD22 CD24 CD302 CD4 CD68 CD7 CD9 CDA CDC42BPB CDC42EP5 CDCP1

Column: 41388_2024_3115_MOESM2_ESM.pdf-83-CDH1
Genes (30): CDH3 CDHR2 CDKN2A CEBPB CEBPD CELF3 CERCAM CES1 CFB CFD CHAC1 CHADL CHD5 CHMP4C CHP1 CHST6 CIZ1 CLDN1 CLDN11 CLDN3 CLDN6 CLEC2L CLIC3 CLIP3 CLMN CLU CMTM8 CNTNAP1 COBL COL26A1

Column: 41388_2024_3115_MOESM2_ESM.pdf-84-COL9A3
Genes (31): CCN2 COLGALT2 COMP COPG2 CORO2B CORO7 COX20 CPA5 CPLX1 CPN1 CPNE7 CPT1A CRIP1 CRYAB CRYBB3 CSF1R CSGALNACT1 CSTF2T CTAG1B CTDSPL CTH CTSB CTSS CUBN CYB5A CYP17A1 CYP1A1 CYP21A2 CYP24A1 CYP2D6 CYP2S1

Column: 41388_2024_3115_MOESM2_ESM.pdf-85-CYP2U1
Genes (30): CYP3A5 DBNDD2 DCBLD2 DCUN1D3 DDIT4 DDOST DEFB1 DENND3 DENND6B DEPP1 DHRS1 DHRS11 DHRS12 DIO1 DKK1 DLK1 DLL4 DMKN DNAH10 DNM1 DNMBP DOP1B DSG2 DUSP4 DUSP5 DYSF EBI3 EFCAB8 EGFL7 EGFL8

Column: 41388_2024_3115_MOESM2_ESM.pdf-87-FCHO1
Genes (32): FGA FGB FGF13 FGG FIBCD1 FIGNL2 FMNL3 FOXQ1 FREM1 FRMPD2 FST FUCA1 FUT1 FUT2 FUT3 FXYD1 FXYD3 G6PC1 GABARAPL1 GADD45A GADD45B GALNT6 GARNL3 GAS7 GATAD2B GC GCKR GCNT3 GDF15 GDNF GDPD5 GFOD1

Column: 41388_2024_3115_MOESM2_ESM.pdf-88-GHRL
Genes (27): GJC2 GLDC GLE1 GLIS2 GLS2 GNAS GNPTG GNS GOLGA2 GOLGA6C GOT1 GPAT3 GPC1 GPC3 GPR135 GPR143 GPX3 GRAMD1A GRAMD1B GRAMD2A GRB14 GRHL1 GRIP2 GSDME H1-0 HAMP HBA1
